Gene lists read by software from the paper's tables and supplementary files (Rummagene). Names were converted to human gene symbols, whatever the organism studied; row order is not kept.

Genes (9): AKT3 CWH43 DOCK8 KMT2C MXI1 NBPF1 PRKG1 SMAD6 ZHX1
Column: 12859_2020_Article_3634.nxml--gene
Caption: Finally, Table **9**  Number of DMRs found in the genes which are known to have DMRsNBPF1AKT3CWH43KMT2CZHX1DOCK8MXI1PRKG1SMAD6# of matches

Paper: PMC7336418
